Paper: PMC11327141
Source: Rummagene, which extracts columns of genes from supplementary tables. Genes are given as human symbols even where the study used another organism, and not in the table's order.

Column: fonc-14-1414766.nxml-Table_2-Target_name
Genes (19): ABCC2, AKT1, BCL2, BIRC5, CASP8, CCND1, CXCL8, EGFR, IGF2, IGFBP3, MMP1, MMP2, MYC, PPARG, PTEN, PTGS2, TGFB1, TNF, TP53

Column: fonc-14-1414766.nxml-Table_2-Target_name_1
Genes (19): ABCG2, ACACA, CHEK2, COL3A1, CYP1A2, CYP1B1, DPEP1, ESR2, GSTM1, KDR, MAP2, MPO, NQO1, NR3C2, ODC1, PARP1, PRKCB, PRSS1, RUNX1T1
